Paper: PMC10329018
Gene lists read by software from the paper's tables and supplementary files (Rummagene). Names were converted to human gene symbols, whatever the organism studied; row order is not kept.

Column: 41467_2023_39752_MOESM3_ESM.xlsx-Fig8-Unnamed_0
Genes (7): HK2, FABP3, NOS3, KDR, IRS1, SLC2A1, ACSL3

Column: 41467_2023_39752_MOESM1_ESM.pdf-1-Primer
Caption: late endosomes also referred to as multivesicular bodies (MVBs) (Fig. 3e, and Supplementary Fig. **1a, b**)  Supplementary Information
Genes (6): IRS1, HK2, FABP3, NOS3, KDR, ACSL3
